Source: Rummagene, which extracts columns of genes from supplementary tables. Genes are given as human symbols even where the study used another organism, and not in the table's order.

Genes (32): B2M, BACH2, BTLA, CCL16, CCL17, CCL5, CD14, CD163, CD1A, CD2, CD3D, CD4, CD40, CD83, CD8A, CLEC4C, CMA1, CXCL10, DDX4, EVI2B, GPR146, HLA-E, IDO1, IFNG, IL12RB2, ITM2C, KLRC1, NOS2, PDCD1, PMCH, PRF1, VSIR
Column: medi-104-e42671-s003.xls-Table_S2-Unnamed_2

Genes (32): BANK1, CCL2, CCL22, CD19, CD1E, CD226, CD274, CD38, CD3E, CD58, CD80, CD8B, CSF1R, CTLA4, CXCL13, CXCR3, GZMA, HLA-A, HSD17B11, IFIT1, KLRF1, LAG3, LAIR2, LAMP3, MRC1, MS4A2, PLAT, SELP, TBX21, TMPRSS6, TPO, VSIR
Column: medi-104-e42671-s003.xls-Table_S2-Unnamed_3

Genes (28): AHR, BLK, CCL1, CCL5, CCND1, CD160, CD2, CD209, CD27, CD70, CD8B, CTLA4, CTSC, CXCR5, GZMB, HLA-C, IFIT2, IRF5, KDM6B, KIR2DL1, LGALS9, PTPRC, SMAD2, TAP1, TGFBR2, THEMIS2, TPSAB1, VSIG4
Column: medi-104-e42671-s003.xls-Table_S2-Unnamed_4

Genes (23): BCL6, BTLA, CCL13, CD244, CD28, CXCL10, CXCL2, CXCR6, FPR1, GLYR1, HAVCR2, ICOSLG, IFIT3, IL3RA, IL6, KIR2DL3, LAPTM4B, LGMN, MEGF9, MS4A4A, PDCD1LG2, STAT4, TNFRSF9
Column: medi-104-e42671-s003.xls-Table_S2-Unnamed_5

Genes (20): CCL14, CCL20, CD274, CD38, CD40LG, CD79A, CXCL13, FCGR1A, GATA3, GZMB, HLA-DQB1, ICOS, IL21, IRF7, KIR3DL1, MNDA, NECTIN3, PLAUR, SLAMF1, TFRC
Column: medi-104-e42671-s003.xls-Table_S2-Unnamed_6

Genes (18): AIM2, CD79B, CD80, CTLA4, CXCL9, F5, HLA-DQB2, ICOS, IL12RB2, IL1A, IL26, IRF8, ISG20, KIR3DL2, NLRP12, RNF145, TGFBR3, TNFSF14
Column: medi-104-e42671-s003.xls-Table_S2-Unnamed_7

Genes (18): CXCL8, FCRL1, GNLY, HAVCR2, HLA-DQA2, IL11RA, LILRA4, LTA, MMP7, MX1, NCAM1, NETO2, PADI4, PDCD1LG2, SLAMF1, STAT6, TIGIT, TNFSF15
Column: medi-104-e42671-s003.xls-Table_S2-Unnamed_8

Genes (18): ADAT2, CCL11, CCL7, CSF2, FCRL3, GZMB, HLA-DQA1, ICAM1, IL13, KLRD1, LAG3, MX2, NCR1, PHEX, SELL, TIGIT, TNFRSF18, TNFSF18
Column: medi-104-e42671-s003.xls-Table_S2-Unnamed_9

Genes (16): CCL22, CD70, CHST2, HLA-A, HVCN1, IFNG, IL4I1, IRF4, LAIR1, MX2, PLD4, RSAD2, STAT1, TNFRSF25, TNFSF4, TRANK1
Column: medi-104-e42671-s003.xls-Table_S2-Unnamed_10

Genes (14): CTLA4, CXCL11, CXCL9, HLA-DMA, IL12A, IL33, PRKCQ, PTCRA, RALGPS2, TIGIT, TNFRSF4, TNFSF10, TNFSF8, TNFSF9
Column: medi-104-e42671-s003.xls-Table_S2-Unnamed_11

Genes (12): ANXA1, CCR7, CD19, CEACAM8, CXCL12, FCRL5, HLA-DOB, ICOSLG, IL12B, NFE2L3, TNFRSF8, TNFSF9
Column: medi-104-e42671-s003.xls-Table_S2-Unnamed_12

Genes (11): CD27, CXCL10, EDN1, HLA-DRB1, IRF1, ITGAM, KIR3DL1, LIMA1, SIRPG, TLR2, TNFRSF9
Column: medi-104-e42671-s003.xls-Table_S2-Unnamed_13

Genes (10): BMPER, CD40, CD86, FUT4, HFE, IL1R2, LPXN, PLA2G2D, PRF1, TNFSF14
Column: medi-104-e42671-s003.xls-Table_S2-Unnamed_14

Genes (8): BMP8A, CXCL9, HLA-B, ICOS, IL2RG, ITGA2, PDCD1, STAT1
Column: medi-104-e42671-s003.xls-Table_S2-Unnamed_15

Genes (8): CCL5, CXCL11, HLA-DRB5, HSDL2, IL6, LAIR1, MX1, TBX21
Column: medi-104-e42671-s003.xls-Table_S2-Unnamed_16

Genes (7): HLA-DOA, HMOX1, HTATIP2, IL1B, IL21R, LCK, TNFRSF8
Column: medi-104-e42671-s003.xls-Table_S2-Unnamed_17

Genes (7): CD276, FKBP1A, HLA-DPB1, IL17B, TLR2, TNFSF15, TRAF3IP3
Column: medi-104-e42671-s003.xls-Table_S2-Unnamed_18

Genes (7): CD86, HLA-DRA, IL1R1, TIGIT, TIRAP, TNFRSF14, TNFRSF9
Column: medi-104-e42671-s003.xls-Table_S2-Unnamed_19

Genes (6): CCR8, CD69, IDO2, IL33, ILF2, MAL
Column: medi-104-e42671-s003.xls-Table_S2-Unnamed_20

Genes (6): CD276, CX3CR1, ICAM1, LILRB1, LTA, PTGES
Column: medi-104-e42671-s003.xls-Table_S2-Unnamed_21

Genes (7): CCR8, CCRL2, CD40, DOK2, HLA-F, SLC35F2, TNFRSF12A
Column: medi-104-e42671-s003.xls-Table_S2-Unnamed_22

Genes (7): AQP9, CD6, HLA-G, IL21R, SCARB1, TNFRSF4, TNFSF12
Column: medi-104-e42671-s003.xls-Table_S2-Unnamed_23

Genes (7): AHCYL1, CD14, CSF3, EREG, HLA-DMB, PAG1, TNFSF14
Column: medi-104-e42671-s003.xls-Table_S2-Unnamed_24

Genes (7): BLNK, C3AR1, HHLA2, HLA-DPA1, LAX1, SOCS2, TNFSF4
Column: medi-104-e42671-s003.xls-Table_S2-Unnamed_25

Genes (6): BMP3, CD244, ETV7, GNA15, IFIT3, PLEK
Column: medi-104-e42671-s003.xls-Table_S2-Unnamed_26

Genes (6): BCL2L1, CD274, CMKLR1, CX3CL1, PIK3CD, RETNLB
Column: medi-104-e42671-s003.xls-Table_S2-Unnamed_27

Genes (6): BMP5, HAVCR2, IFIT2, PTGER4, RRAGB, SLAMF1
Column: medi-104-e42671-s003.xls-Table_S2-Unnamed_28

Genes (6): ACSL4, CD27, CXCR2, ISG15, LIF, XCL1
Column: medi-104-e42671-s003.xls-Table_S2-Unnamed_29

Genes (6): BTLA, CHRNA6, GPR171, IL15, OAS2, TNFRSF10D
Column: medi-104-e42671-s003.xls-Table_S2-Unnamed_30

Genes (6): BATF, BMP2, LGALS9, NAMPT, REL, XCL2
Column: medi-104-e42671-s003.xls-Table_S2-Unnamed_31

Genes (6): CXCL14, LAX1, OAS3, OPRK1, TBX21, TMIGD2
Column: medi-104-e42671-s003.xls-Table_S2-Unnamed_32

Genes (6): ADPRH, CCL28, CD2, CD28, CD44, ITGB8
Column: medi-104-e42671-s003.xls-Table_S2-Unnamed_33

Genes (6): CD48, CD53, CXCL3, PPARG, PTAFR, TNFRSF4
Column: medi-104-e42671-s003.xls-Table_S2-Unnamed_34

Genes (6): ADM, ANKRD10, BMP6, BST2, KLHL6, TNFRSF25
Column: medi-104-e42671-s003.xls-Table_S2-Unnamed_35

Genes (6): CCL21, CD274, CD40LG, OAS1, PLAUR, SLAMF6
Column: medi-104-e42671-s003.xls-Table_S2-Unnamed_36

Genes (6): ADORA2A, CASP1, CD40, CXCL9, NFKB1, NOX1
Column: medi-104-e42671-s003.xls-Table_S2-Unnamed_37

Genes (6): CCL23, INHBA, LY75, PLA2G2A, SIT1, VTCN1
Column: medi-104-e42671-s003.xls-Table_S2-Unnamed_38

Genes (6): CD160, IFIT1, IL6, NPTN, OSM, TNFRSF4
Column: medi-104-e42671-s003.xls-Table_S2-Unnamed_39

Genes (6): CD44, CD79A, IFITM3, SSTR3, TNFRSF18, TNFSF10
Column: medi-104-e42671-s003.xls-Table_S2-Unnamed_40

Genes (6): CD247, GRSF1, IL17RD, IL1RN, TNFSF15, TNFSF18
Column: medi-104-e42671-s003.xls-Table_S2-Unnamed_41

Genes (5): CSF2RB, IFNGR2, IL17D, LCP2, TNFRSF18
Column: medi-104-e42671-s003.xls-Table_S2-Unnamed_42

Genes (5): ADGRE1, BTNL2, CD3D, IL27, TMEM184C
Column: medi-104-e42671-s003.xls-Table_S2-Unnamed_43

Genes (5): CCL7, CD27, IL12B, NDFIP2, VSIR
Column: medi-104-e42671-s003.xls-Table_S2-Unnamed_44

Genes (5): CD200R1, CSF1, IL1R1, SH2D1A, ZBTB38
Column: medi-104-e42671-s003.xls-Table_S2-Unnamed_45

Genes (5): CXCL6, CXCR4, ERI1, FYB1, TNFSF4
Column: medi-104-e42671-s003.xls-Table_S2-Unnamed_46

Genes (5): ACAP1, LYN, NAB1, NRP1, TGFB1I1
Column: medi-104-e42671-s003.xls-Table_S2-Unnamed_48

Paper: PMC12129523
